Gene lists read by software from the paper's tables and supplementary files (Rummagene). Names were converted to human gene symbols, whatever the organism studied; row order is not kept.

Genes (5): C4A, C5, C3, C6, C2
Column: v1.xml-TABLE_4-Time_Point

Paper: PMC6535046
